Paper: PMC11491388
Gene lists read by software from the paper's tables and supplementary files (Rummagene). Names were converted to human gene symbols, whatever the organism studied; row order is not kept.

Column: fimmu-15-1412277.nxml-Table_1-Official_Symbol; Table1.xlsx-Sheet1-TableS1_Correlation_between_disulfidptosis-related_genes_and_lncRNAs
Genes (10): GYS1 LRPPRC NCKAP1 NDUFA11 NDUFS1 NUBPL OXSM RPN1 SLC3A2 SLC7A11
